Paper: PMC10293758
Gene lists read by software from the paper's tables and supplementary files (Rummagene). Names were converted to human gene symbols, whatever the organism studied; row order is not kept.

Column: Table1.DOCX-0-Gene
Caption: Click here for additional data file
Genes (5): BGLAP, GAPDH, NT5E, SPP1, THY1
